Paper: PMC9855691
Gene lists read by software from the paper's tables and supplementary files (Rummagene). Names were converted to human gene symbols, whatever the organism studied; row order is not kept.

Column: biosensors-13-00091.nxml--Biomarker
Caption: the synthesis of MOFs with different morphology and applications (Figure 19). As shown in **Table 4**  Recent literature reports on metal nanoparticles incorporated MOFs for electrochemical biomarker detectionPSANMP-22GFAPThrombincTnIPCTNSEAFP
Genes (5): NUMA1 GFAP TNNI3 ENO2 AFP
